Source: Rummagene, which extracts columns of genes from supplementary tables. Genes are given as human symbols even where the study used another organism, and not in the table's order.

Genes (6): ASPM, CDK5RAP2, CPAP, MCPH1, STIL, WDR62
Column: 1750-1172-6-39.nxml--Locus
Caption: MCPH are involved somehow in mitosis and are expressed in neuroepithelium during embryonic neurogenesis [**3**]  Tabular representation of MCPH animal modelsMCPH1 /MicrocephalinCDK5RAP2ASPMCENPJSTIL

Genes (7): ASPM, CDK5RAP2, CEP152, CPAP, MCPH1, STIL, WDR62
Column: 1750-1172-6-39.nxml--Gene
Caption: MCPH are involved somehow in mitosis and are expressed in neuroepithelium during embryonic neurogenesis [**3**]  Tabular representation of MCPH animal modelsMCPH1 /MicrocephalinCDK5RAP2ASPMCENPJSTIL

Genes (5): ASPM, CDK5RAP2, CPAP, MCPH1, STIL
Column: 1750-1172-6-39.nxml--Human_Gene_for_MCPH
Caption: MCPH are involved somehow in mitosis and are expressed in neuroepithelium during embryonic neurogenesis [**3**]  Tabular representation of MCPH animal modelsMCPH1 /MicrocephalinCDK5RAP2ASPMCENPJSTIL

Paper: PMC3123551
